Gene lists read by software from the paper's tables and supplementary files (Rummagene). Names were converted to human gene symbols, whatever the organism studied; row order is not kept.

Genes (12): F12 CLIC1 F9 F8 USE1 ELSPBP1 PRB3 H1-0 F11 F7 HSPB8 F10
Column: Table_1.XLS-最终结果1-Unnamed_8
Caption: The original contributions presented in the study are included in the article/**Supplementary Material**  Click here for additional data file

Paper: PMC8926840
